Gene lists read by software from the paper's tables and supplementary files (Rummagene). Names were converted to human gene symbols, whatever the organism studied; row order is not kept.

Genes (10): NQO1, CD68, SOCS1, IRF1, ACTB, MRC1, HSPA1A, HMOX1, GCLM, NLRP3
Column: ADVS-12-e17252-s001.docx-5-Gene

Paper: PMC12407304
